Source: Rummagene, which extracts columns of genes from supplementary tables. Genes are given as human symbols even where the study used another organism, and not in the table's order.

Genes (15): CLPTM1L CTNNB1 ERBB3 FSCN1 GAPDH LAMA4 MMP1 MMP14 MMP2 MMP7 PIK3R1 PTK2 SRC TIMP1 TP53I3
Column: mmr-20-01-0375.nxml--Gene_name
Caption: 95°C for 5 sec and 60°C for 20 sec. TB Green™ Premix Ex Taq™ **II**  Primer sequences of mRNAs used for reverse transcription-quantitative PCRMMP1MMP2MMP7MMP14TIMP1LAMA4SRCERBB3PIK3R1CTNNB1FAKCLPTM1LTP53I3FSCN1GAPDH

Paper: PMC6580022
